Paper: PMC8496971
Gene lists read by software from the paper's tables and supplementary files (Rummagene). Names were converted to human gene symbols, whatever the organism studied; row order is not kept.

Column: v1.xml-Table_2-Abbr
Genes (32): PROS1, HRG, APOE, TRAP1, PON1, THRB, LMAN2, CTSG, HSPB1, RNASE3, HMGB1, SRSF7, APOA4, NPM1, GGH, ITIH1, MYH9, HBB, SCN2A, APOA1, CFB, APOD, SET, PRG2, MASP2, GAS6, PROZ, SRSF3, VMO1, HBD, SRSF2, EGF

Column: v1.xml-Table_3-Gene_name
Genes (15): F2, GAS6, EPX, MASP2, RNASE3, MAN1A1, PROZ, SPP1, NUCLEOLIN, C3, VTN, SET, MYH9, NPM1, CTSG

Column: v1.xml-Table_3-Protein_abbr
Genes (12): PROZ, SCN2A, GAS6, MASP2, HBB, CTSG, NPM1, THRB, MYH9, HBD, RNASE3, SET
